Paper: PMC3359812
Source: Rummagene, which extracts columns of genes from supplementary tables. Genes are given as human symbols even where the study used another organism, and not in the table's order.

Column: ima-2-143.nxml--Code
Caption: for each morphological type of lichen, together with their geographical locations, are summarized in **Table 1**  Table 1. Lichen collections according to locality and growth form typeCMCRKJBTS, RPBSPKYPKDSKRHKKCAMVN
Genes (6): TACR2 KY VTN TFF2 PRKD1 KRIT1
